Source: Rummagene, which extracts columns of genes from supplementary tables. Genes are given as human symbols even where the study used another organism, and not in the table's order.

Genes (112): ABCA10, ABCA8, ABCB7, ABCC8, ABCF2, ABL1, ABL2, ACE, ACER2, ACOT11, ACP3, ACSL1, ACSM5, ACSS3, ACTL6B, ADAM23, ADAM33, ADAMTS12, ADAMTS16, ADAMTS19, ADAMTS20, ADAMTS5, ADAMTSL1, ADD2, AGMAT, AGTPBP1, AHCTF1, AK5, AKR1B10, AKR1C1, AKT1, AKT2, AKT3, ALDH1A3, ALDH2, ALG5, ALK, ALX4, AMOT, ANK2, ANKRD13D, ANKRD27, ANKRD28, ANKRD30A, ANKRD30B, ANKRD36B, ANO2, AP1B1, AP1G2, AP3B1, APAF1, APC, APLP2, APMAP, APPL2, AQP12A, AR, ARAF, ARFGAP1, ARFRP1, ARHGAP35, ARHGAP40, ARHGEF1, ARHGEF7, ARPC4-TTLL3, ASH2L, ASTN1, ASXL2, ATAD2B, ATG9B, ATM, ATP10B, ATP10D, ATP12A, ATP2C1, ATP6V0A2, ATP8B2, ATR, ATXN2, ATXN7L2, AURKA, AURKB, AXL, BAP1, BAX, BBS9, BCAS1, BCAS2, BCL2, BCL2L11, BCR, BLOC1S1, BMAL1, BMPR1B, BRAF, BRCA1, BRCA2, BRD2, BRF1, BRSK2, BRWD3, BSG, BTNL3, BTRC, C19orf38, C1orf35, CATIP, FIRRM, LSMEM1, NOL4L, SPOUT1, TIGAR
Column: DataSheet1.docx-0-Gene_list
Caption: Click here for additional data file

Genes (113): BRD3, BRD4, BTK, C1QA, C1S, CAPRIN1, CARS1, CARS2, CASP8, CASP8AP2, CASQ2, CATSPER2, CBFB, CBL, CBX4, CCDC159, CCDC17, CCND1, CCND2, CCND3, CCNE1, CCT3, CCT6B, CD1E, CD274, CD300LF, CD5L, CD9, CD99, CDH1, CDH18, CDH24, CDH26, CDK11A, CDK12, CDK13, CDK14, CDK18, CDK19, CDK4, CDK6, CDK8, CDKN1A, CDKN1B, CDKN2A, CDS1, CEACAM20, CECR2, CELA2B, CGN, CHD3, CHD4, CHD6, CHI3L1, CISD3, CLCN7, CLEC16A, CLINT1, CNGB3, CNKSR2, CNOT3, CNOT4, CNTN1, CNTN4, CNTN5, CNTNAP3B, CNTNAP5, COASY, COL14A1, COL16A1, COL19A1, COL1A1, COL25A1, COL4A5, COL4A6, COL5A1, COL5A2, COL5A3, COL6A5, COL6A6, COL9A1, COPA, COPG1, CPA1, CPSF3, CPSF6, CRTAM, CRTAP, CRYBG3, CSMD1, CSMD3, CSN3, CSNK1E, CSPP1, CTCF, CTIF, CTNNA2, CTSF, CYP2A13, CYP3A4, CYP4A11, CYTH4, DCLK2, DCST1, DDB1, DDX24, DDX3X, DEPDC4, DGKK, DHCR24, EMSY, GOLM2, KASH5
Column: DataSheet1.docx-0-Gene_list_1
Caption: Click here for additional data file

Genes (112): AGO2, BRINP3, CDKN2B, CHEK1, CHEK2, COL26A1, CRKL, CSF1R, CTNNB1, CYRIA, CYRIB, DDR1, DDR2, DMXL1, DMXL2, DNAH10, DNAH5, DNAH9, DNAJC11, DNAJC9, DNMT3A, DNTTIP1, DOCK11, DOCK3, DOT1L, DPP10, DPP4, DRGX, DUOX1, DYSF, DZANK1, ECHDC1, EDN1, EEF1A1, EFCAB5, EFCAB6, EFCAB7, EFNA5, EGFR, EIF1AX, EIF2B5, EIF3E, EIF3I, EIF4ENIF1, EIF4H, ELAVL3, ELL3, ENPP2, ENTPD6, EPB41L2, EPB41L4B, EPHA2, EPHA3, EPHA5, EPHB1, EPS8L3, ERBB2, ERBB3, ERBB4, ERCC1, ERG, ESD, ESR1, ETNK2, ETV6, EXOC4, EXOC5, EXOC6, EXOC7, EXTL3, EYA4, EZH2, F8, F9, FAH, FAM114A2, FAM131B, FAM135B, FAM13C, FAM177B, FAM3A, FAM86B1, FAN1, FANCC, FASTK, FATE1, FBN2, FDCSP, FLNC, FLOT2, FLT3LG, FMN2, FMNL3, FNDC4, FNIP2, FOLH1, FOXJ2, FRG1, FRG2B, FRMD4A, FRMPD2, FRMPD4, FSD2, FSHR, FUBP1, FUNDC1, GAB3, GABRD, GAD2, GALNT13, GALNT14, MICU3
Column: DataSheet1.docx-0-Gene_list_2
Caption: Click here for additional data file

Genes (114): ADGRA3, ADGRD1, ADGRD2, ADGRG5, ARHGAP45, CEMIP, CRACDL, DRC11, ELP1, FAT1, FBXW7, FCGR2A, FCGR2B, FCGR3A, FGFR1, FGFR2, FGFR3, FGFR4, FLCN, FLT1, FLT3, FLT4, FOXA1, FOXL2, GAB2, GATA3, GLYR1, GMDS, GNA11, GNAQ, GNAS, GNPTAB, GOLGA4, GPAT2, GPATCH2, GPS2, GRIA3, GRIK2, GUCY1A1, GUCY2C, H3C2, HAAO, HAP1, HAUS5, HAUS6, HCN1, HDAC6, HECTD4, HECW1, HECW2, HID1, HLA-DRB1, HLA-DRB5, HMCN1, HNF4A, HOMER2, HPS3, HPS4, HSPA12B, HSPD1, HYDIN, IBSP, IFT172, IGSF9, IKBKE, IL11RA, IL13RA2, IL1RAPL1, IL27RA, IMPG1, INHBA, INPP5J, ITFG2, ITGA8, ITGA9, ITIH1, ITLN2, ITM2A, ITPKB, ITPR1, KCNAB2, KCNH6, KCNQ2, KDM4A, KDM6A, KEAP1, KIAA0319, KIAA1191, KIF13A, KIF1B, KIF26B, KIF5B, KIFAP3, KIFC1, KIR2DL3, KIR3DL3, KLHL1, KLHL14, KLK1, KMT2B, KMT2C, KRT2, KRT9, KRTAP5-5, KTN1, L3MBTL1, LARGE2, LARP1, LCN10, LCT, MROH2B, RUBCN, TMEM131L, TMEM94
Column: DataSheet1.docx-0-Gene_list_3
Caption: Click here for additional data file

Genes (114): ADGRL3, CARMIL3, HDAC1, HDAC4, HGF, HRAS, IDH1, IDH2, IGF1R, IL7R, INPP4B, IRS2, JAK1, JAK2, JAK3, KDR, KIT, KMT2C, KRAS, LMAN1L, LMBR1L, LPCAT4, LRBA, LRP1B, LRP2, LRP4, LRRC2, LRRC7, LRRC72, LRRD1, LRRFIP2, LRSAM1, LTBP1, LUC7L2, LUZP4, MAEL, MAGI1, MAN2A1, MAP2, MAP2K1, MAP2K2, MAP2K4, MAP3K1, MAP4K1, MAPK1, MAPK3, MAPKAPK3, MAPRE3, MAST1, MBIP, MBTPS2, MCF2L2, MCOLN2, MDGA2, MDN1, MED23, MEFV, METTL14, METTL5, MGAM, MICALL1, MID1, MIER2, MLPH, MORC1, MORN1, MRPL1, MRPL24, MRPS18B, MSI1, MTA2, MTM1, MTR, MTTP, MUC5B, MUS81, MYB, MYBPC2, MYCBP2, MYH15, MYH2, MYH4, MYH8, MYH9, MYL5, MYL6, MYLK2, MYO3A, MYOM1, NACAD, NARF, NAT10, NAV3, NBPF1, NBPF10, NCF2, NCKAP1, NCOR1, NCOR2, NEK5, NELL1, NFE2L2, NIPBL, NLGN3, NLRC3, NLRP4, NMI, NOP2, NOS1, NOS2, NRXN1, NRXN2, NT5C3B, NTM
Column: DataSheet1.docx-0-Gene_list_4
Caption: Click here for additional data file

Genes (111): HACD3, MCL1, MDM2, MDM4, MED12, MET, MITF, MLH1, MLH3, MPL, MS4A1, MSH2, MSH3, MSH6, MTOR, MYC, MYD88, NF1, NF2, NOTCH1, NOTCH2, OBP2A, OBP2B, OCA2, OR2T4, OR4A15, OR4C6, OR5L2, OR6F1, OSBPL10, OTOA, OTOGL, OVCH1, P4HB, PABPC4, PACS2, PAEP, PAGE1, PARP4, PCK2, PCLO, PCNT, PCNX2, PCSK5, PCYT1A, PDCD6, PDE1C, PDE2A, PDE4DIP, PDIA5, PDILT, PDRG1, PEX6, PGAP1, PHACTR3, PHF20L1, PHYH, PI4KB, PIP4K2C, PIP5K1C, PIWIL1, PKD1L2, PKHD1, PKLR, PLAC8, PLCB4, PLCZ1, PLEC, PLK2, PLOD3, PLXNA1, POLDIP2, POLE, POLR2J, POLR3B, POLR3GL, POLRMT, POM121L12, POTEG, PPA1, PPDPF, PPEF1, PPFIBP2, PPIL2, PPP1R17, PPP4R4, PQBP1, PREB, PREX2, PRKACA, PRKAG3, PRKCD, PRKDC, PRKN, PRKX, PRRX1, PRSS1, PRUNE1, PSG2, PSG5, PSIP1, PSMC4, PSMC6, PSTPIP1, PTBP3, PTCD3, PTGES3L-AARSD1, PTGS2, PTPN13, PTPRA, PTPRD
Column: DataSheet1.docx-0-Gene_list_5
Caption: Click here for additional data file

Genes (111): COP1, NOTCH3, NOTCH4, NRAS, NTRK1, NTRK3, OBI1, PALB2, PDGFRA, PDGFRB, PDK1, PIK3CA, PIK3CB, PIK3R1, PIK3R2, PMS1, PMS2, PRKAA1, PSMB1, PSMB5, PTCH1, PTCH2, RALBP1, RAPGEF2, RARB, RASEF, RBM6, RBMX, RCC1, REC8, REG1B, RELN, RERE, RFX3, RNF215, RPL22, RPL36A, RPS5, RPS6KA1, RPTOR, RPUSD4, RREB1, RRP7A, RUNDC3A, RUNX1, RYR2, RYR3, SAFB2, SAG, SAGE1, SAMD8, SCN10A, SCN3A, SCN7A, SCN9A, SDK2, SEC14L4, SEC24B, SEH1L, SELP, SEMA6A, SERPINA7, SETD1B, SETD2, SF1, SF3B1, SF3B3, SF3B6, SGCZ, SGIP1, SGK1, SGPL1, SH2D3A, SH3BGR, SH3PXD2A, SHISA4, SI, SIDT2, SIK3, SIM1, SIM2, SLC13A3, SLC17A6, SLC17A8, SLC25A1, SLC25A30, SLC26A3, SLC2A2, SLC30A5, SLC35B2, SLC35B4, SLC38A4, SLC38A5, SLC43A1, SLC45A1, SLC4A10, SLC4A4, SLC5A1, SLC6A5, SLC8A1, SLCO5A1, SMTN, SNTG1, SORCS3, SPAG16, SPART, SPATA13, SPINT1, SPPL2A, SPPL3, SPRED1
Column: DataSheet1.docx-0-Gene_list_6
Caption: Click here for additional data file

Genes (112): PTEN, PTPN11, RAF1, RARA, RB1, RET, RHEB, RHOA, RICTOR, RNF43, ROCK1, ROS1, RPS6KB1, SLC38A12, SMARCA4, SMARCB1, SMO, SRC, STAG2, STAT1, STAT3, STAT4, STAT6, STK11, STK11IP, STK31, STX3, SULT1A4, SUPT5H, SUPT6H, SYCP2L, SYNE1, SYNE2, SYNJ2, TAF1B, TAF6, TARBP1, TBC1D1, TBC1D21, TBC1D3, TBC1D5, TBL1X, TBP, TBX15, TBX22, TBX3, TCF20, TCF4, TCP11, TEK, TERT, TESC, TEX35, TFDP1, TGDS, TGM2, TGM5, THBS2, THEM5, THOC1, THSD7A, THSD7B, TIMD4, TIMM44, TIMP3, TJP3, TLE1, TLL1, TMC2, TMED8, TMEM120B, TMEM132D, TMEM145, TMEM247, TMEM80, TMEM87A, TMTC4, TMX3, TNFAIP6, TNFSF4, TNN, TNNT1, TNR, TNS3, TP53BP1, TPCN1, TPH2, TPMT, TPTE, TRIM33, TRIM51, TRIM58, TRIML1, TRIO, TRIP11, TRMT112, TRPC5, TRUB1, TSGA10, TSKS, TSPAN12, TSR2, TTF2, TTN, TUBA3C, TUBGCP4, TUBGCP5, TYK2, TYRP1, U2AF1, U2AF2, UBASH3A
Column: DataSheet1.docx-0-Gene_list_7
Caption: Click here for additional data file

Genes (97): CACNA1A, CACNA1D, CACNA1E, CADM2, CFAP251, CFAP44, DHX9, DIAPH1, DKC1, DLST, GIGYF1, GINS4, GIPR, GKN2, LETM1, LGALS13, LILRB3, LILRB4, NUP205, NUP210, NUTM1, NWD1, QRICH2, RAB1B, RAB3GAP2, RAB6A, RAC2, SRRT, SSBP3, SSH2, ST18, ST6GALNAC1, SYK, TMPRSS2, TOP1, TP53, TSC1, TSC2, TSLIG1, UBE4B, UCHL3, UCK2, UGT8, ULK3, UMOD, UNC13A, UNC13D, UNC5D, USP12, USP34, USP39, USP45, USP48, VAV1, VEGFA, VEZF1, VHL, VILL, VIT, VPS13A, VPS33B, VSIG4, WAS, WASL, WDR44, WDR62, WDR72, WDTC1, WLS, WSCD2, WWP2, XBP1, XPO1, XPO4, XPO5, XRCC1, ZAP70, ZC3H13, ZC3H7B, ZDHHC11, ZFC3H1, ZFR, ZMYM4, ZNF143, ZNF350, ZNF385A, ZNF414, ZNF512B, ZNF541, ZNF563, ZNF614, ZNF687, ZNF705B, ZNF705G, ZNF711, ZNF804B, ZSWIM8
Column: DataSheet1.docx-0-Gene_list_8
Caption: Click here for additional data file

Genes (5): CTNNB1, EGFR, LRP1B, PIK3CA, TP53
Column: DataSheet1.docx-1-Genes
Caption: Click here for additional data file

Genes (6): EGFR, FAT2, KMT2C, LRP1B, TERT, TP53
Column: DataSheet1.docx-2-Genes
Caption: Click here for additional data file

Genes (11): BAP1, BRAF, BRCA2, CTNNB1, EGFR, ERBB2, KMT2C, KRAS, LRP1B, NF1, TP53
Column: DataSheet1.docx-3-Genes
Caption: Click here for additional data file

Genes (7): EGFR, FAT1, KMT2C, LRP1B, PIK3CA, TERT, TP53
Column: DataSheet1.docx-4-Genes
Caption: Click here for additional data file

Paper: PMC9243222
